Paper: PMC3082195
Gene lists read by software from the paper's tables and supplementary files (Rummagene). Names were converted to human gene symbols, whatever the organism studied; row order is not kept.

Column: JCB_201009068.nxml--NET
Caption: range of physical characteristics such as size, isoelectric points, and numbers of membrane spans (**Table I**)  Properties of NETs in this studyNET51NET39NET30NET55NET20NET37EmerinLBRNET59NET47LAP2eSUN2NET33LAP1-SeLAP1-Le
Genes (10): PLPP7, TM7SF2, MYORG, ERG28, MOSPD3, SUN2, NCLN, LBR, OTULINL, SCARA5
